Paper: PMC10285482
Gene lists read by software from the paper's tables and supplementary files (Rummagene). Names were converted to human gene symbols, whatever the organism studied; row order is not kept.

Column: DataSheet1.xlsx-Table_S4-Unnamed_1
Caption: Click here for additional data file
Genes (286): AHCY, CES4A, SLC6A12, RHO, NQO1, ACTR1A, ADGRG2, APOB, ST6GALNAC5, AARS1, LRAT, GLYAT, NLRP3, TGM4, ARFIP2, NOX1, CKM, PPIG, IL6, IFT38, ARNT, ARFIP1, MAPK9, DNMT1, PCLAF, PRKCZ, PNP, TLE6, STMN4, PON1, SLC2A13, SLC8A1, MYH6, BBS9, CRPPA, EXOSC10, SLC22A11, ST3GAL1, FAT3, GAPDH, UGT1A3, P4HA2, IDI1, ALOX5, AKR1A1, NOS1, TNFRSF18, MYO19, CYP2E1, NOX5, HAGH, PLS1, P4HA1, MTRR, ABCB4, P4HA3, IQCB1, CTLA4, ARL4C, NOS3, DVL3, SDHA, GDI1, CRYM, RLBP1, GSK3B, MDH2, CYBB, UGT2B15, TAS1R3, PFN2, SCP2D1, SLC25A28, ABCB5, ABCB11, MITF, GLP1R, UGT1A1, KCND2, SLC2A8, ZNF384, TYR, ATP6V1D, PPWD1, SULT1A1, RPE65, AKR1B10, LCAT, RHAG, CHDH, ACTR1B, UGT1A8, SPICE1, HMOX1, AKR1E2, RTN4RL2, LSS, BCHE, GSK3A, GPT2, CKB, PLAC8, MAP3K3, PTGS1, UPP1, TPM2, PPARA, PTGIR, LRRK2, NEK7, IDI2, BACE1, UGT1A9, GATA3, CLRN1, DTD1, COG2, RBKS, ADGRG4, DENND2C, RB1, LZTS1, VCAM1, DSTN, RDH16, TSPO, CA12, MVD, HAGHL, PSAP, CASP3, NOS2, IPO7, PYCR2, BHMT2, CD46, CCL2, SLC2A10, SDR42E2, TMPRSS11D, TRIP6, CA5A, DECR1, ALG8, UGT1A7, LCP1, TPO, MEFV, ACP5, ACACA, RBM14-RBM4, GSR, SCP2, ENO2, HSDL2, ADK, UGT1A6, EGLN3, ODC1, IDO1, DEGS2, ZNF407, CSF2, PRDM10, SIRT1, EPX, CYP2B6, DENND2D, HSP90AB1, MMP2, WRN, RAB3D, RBL2, MTHFD2L, SLC25A37, TK2, TAS1R2, PFN1, POLR2B, PBLD, SLC2A1, ADGRG6, LPP, ARL5B, SLC7A11, SHISA4, HMGCS2, POR, TNFSF18, MAN2C1, IKBKB, ATM, DMGDH, EIF2AK3, MYO5A, SELE, ACACB, JUN, ATP5MF-PTCD1, P3H1, TKFC, DGUOK, PAH, SLC6A13, RTN4RL1, CYP7A1, LPO, ENO1, PPP1R3A, PRDM2, RABGGTA, SLC2A6, ENO3, DENND2A, EDDM3B, UPP2, ALB, BHMT, MAP1A, AKR1B1, DAO, STOML1, ENO4, MAP3K2, TLR4, ITM2B, NDOR1, ARL17B, GNAS, SULT2A1, NPR1, NEK6, SLC25A3, FOXP3, PRDX5, FOXRED1, NFE2L2, ACTB, ATF2, SLC47A1, WFDC2, ARNT2, NAMPT, MAP3K19, DCK, CAT, EDDM3A, PTGS2, GPT, HMOX2, CARNS1, PTCD1, EIF2AK4, ABCB1, HMGCR, NRSN1, UGT2B17, TARBP2, NEK2, SLC6A20, UGT1A10, DHRS9, P4HTM, PIPOX, PAM, SLC22A6, MTHFD2, SOD2, ACTG1, RDH5, HMGCS1, AKT1S1, DUOX2, XDH, ADO, DVL2, CD2BP2, PLS3, IDO2, ACHE, FDFT1, HSP90AA1, DENND2B, DDO, IPO8, BIN1

Column: DataSheet1.xlsx-Table_S5-Unnamed_2
Caption: Click here for additional data file
Genes (31): LTA, VCAM1, IL6R, PCBD1, FAM174A, BCL3, VNN1, PKHD1L1, FAF2, HAVCR2, HLF, ADORA2B, NCF1, ANGPTL4, PPP1R3B, PAX6, CCDC85B, LIPC, NCF2, HAVCR1, CREB3L3, HEPACAM, TNF, IL10, LAMTOR5, THBS1, PKHD1, IL1B, PDE5A, CCL5, IL6

Column: DataSheet1.xlsx-Table_S5-Unnamed_3
Caption: Click here for additional data file
Genes (433): BLNK, POMGNT1, NFKB1, APOBEC3C, FCRL2, GPRASP3, LARGE1, DNM2, FAM124B, NAGA, RAG2, PPP2R2A, LILRA5, RIC8B, CIBAR2, PPP3R2, NFKBIE, TAC3, LILRB5, EBF1, H2AB2, APOBR, APOBEC3F, SCARB1, C4A, CLEC18B, LDHB, CBLB, TAS2R14, NIPBL, UNC5B, MCRIP1, MAFB, APBB1, RIMKLB, PEPB, C1QB, PPP2R2C, GABBR1, RRP1B, PBX3, PSAP, HLA-DPB1, GOLGA7B, PRDM1, LIN7B, MAGEB3, H2AB1, APOBEC4, H2BC26, BCL2, JAK3, FAM234B, MBL2, HNF1A, LEFTY1, ERCC3, MAGEB4, ASF1B, CIAO2B, GLI3, RNPEP, ENTREP3, RELA, RAG1, IKBKE, BPIFB4, PDGFRB, CARD11, ARSB, PPP3R1, BCL3, GYPB, CYP2B6, CHUK, IL10RB, BCL7C, CTSB, NFKBIZ, POMT2, GP1BB, APH1B, DNAJB7, FKRP, NR0B2, RASL11B, PPP2R3A, CRYAB, APBB2, NCF1, BCAM, NFKBID, NCF2, MMP9, SCARB2, SCT, ATP5PB, NR0B1, TAP2, IL7R, SNRPB2, MAGEB6, LILRB1, TAS2R8, EFR3B, RETREG1, DBH, IFNAR2, MYH7, CLPB, CYB561, KATNBL1, DNAJB12, MON1B, MOCS2, UBB, CSTB, DUXB, RORB, REL, BCL9L, NCF4, BCAP31, KARS1, VPREB3, MGAT5B, CENPB, PPIB, NOTCH2NLB, SCN4A, SPTSSB, APOBEC3G, ABRAXAS2, BTAF1, CHGB, CYBA, CIDEB, EDNRB, TNFRSF17, FCGR2A, SERPINB11, NMB, FAM13B, PLEKHB1, SERPINB7, HNF1B, FAM3B, POMT1, APOBEC3D, LBR, FAM50B, NIBAN3, MAGEB1, MMAB, MUC5B, TSLIG3B, RMDN1, DNAJB14, SMARCB1, PPP2R2D, SEC24B, KLRB1, PRSS2, FAM110B, NIBAN2, UNC13B, GCH1, IKBIP, DOP1B, VPS4B, PBX1, PPP2R3B, NPBWR1, EBF3, TAP1, HSP90AB1, FAM131B, PCDHGB6, MAGEB16, FAM111B, ANK2, PURB, HACD2, DNAJB11, ITPKB, MAOB, LILRB2, GABBR2, MGAT4B, ABCB8, MRTFB, PCDHGB1, PPP2R3C, RAD23B, NFRKB, PPP2R2B, SIRAL1, YIF1B, PTPA, ZMPSTE24, HNRNPAB, DNAJB9, RELB, FAM9B, PIGB, CYB5B, ALDOB, CD300LB, CYB561D2, VPREB1, BRAF, HAVCR2, ABCB1, NPPB, RAD54B, DNAJB2, FAM89B, IKBKG, PPP2R5E, ABCB5, MAGEB5, CSH2, NAGLU, APOBEC3B, VTN, H2AB3, HUS1B, APOBEC3A, F9, POLR3B, CD48, FCRLA, DNAJB1, PCDHGB5, GSDMB, CFB, CTRC, DNAJB6, LTA, PCDHGB2, BCL10, IFNG, LRATD2, PPP2R5A, TAS2R10, GFI1, NFKBIB, PLEKHB2, BCL6, PCDHGB4, TAS2R13, NPB, SERPINB8, APOBEC1, SLX1B, CCR5, ALG10, FAM193B, RRAGB, MZT2B, IL17RB, SERPINB3, EBF2, EDDM3B, KLK3, MEF2B, FEM1B, ZXDB, LIPB, NMBR, PPP2R5D, BPIFB2, APOBEC2, CYBB, BPIFB6, PHLDB2, APOB, FKTN, HAVCR1, PPP2R5B, RFXANK, LIN28B, SESN2, TAS2R9, RHBG, EIF3B, ABCB11, TRNT1, RNASEH2B, MAGEB10, RAD9B, UNC45B, PBX2, RALB, CUBN, BCL9, CAP2, LILRB3, SGO1, CD1A, LILRB4, CYBRD1, TAS2R1, TAS2R7, GATB, PPP2R5C, BCL7A, SMR3B, MZB1, HOXA9, APBB3, ABCB6, VPS26B, HLA-B, CYP21A2, CLEC2B, EBF4, SNRPB, IKBKB, PTPRC, ALG10B, SEC22B, DNAJB4, XK, CCKBR, ELOC, S100A9, FETUB, BDP1, STAT1, SDHB, ELOA, POLR1B, GPRC5B, SEC23B, NELFB, BUB1B, TIFAB, HMOX1, ERCC6, CLCNKB, PDS5B, TANK, SIN3B, DNAJB13, RFLNB, SFTPB, ABCB4, MIMS2, ELAVL2, ABCB10, APOBEC3H, SPRYD7, MICB, GOLGA8B, PHETA2, SERPINB2, DNAJB5, SERPINB4, DPM3, DNAJB8, SAFB, F13B, PHLDB1, FLNB, PCDHGB7, TLCD3B, CLEC1B, MAGEB17, RSF1, SMPD1, INO80B, DBF4B, CRYGB, FANCB, LTB, ABCB9, RGMB, RAD51B, UBASH3B, H2AC21, POLR2B, SEC16B, ARCN1, ELOB, POTEB, RHOB, FCRLB, DIP2B, PCDHGB3, FAM20B, RUMY2, BANK1, CYBC1, KLKB1, HEXB, CLEC12B, ZYG11B, RASL10B, BCL11A, MAGEB2, JUNB, GZMB, BTLA, PBX4, GMPPB, MEX3B, BCL7B, NFKBIL1, PLBD1, NFYB, FAM53B, BLVRB, VAPB, IFNL3, ATP6V0B, VPS13B, SEC31B, VEGFB, BCR, DIPK1B, FNBP1, IFNGR1, PAX5, HELB, BPIFB3, ATM, NFIB, NFKBIA, FAM120B, NFKB2, RNPEPL1, IL18BP

Column: DataSheet1.xlsx-Table_S5-Unnamed_4
Caption: Click here for additional data file
Genes (53): NR5A2, SLC10A1, GPT, IFNA1, IFNA2, AIP, IFNAR1, TLR4, STAT1, FGL2, MYC, CREB1, TP53, ALB, TGFB1, RARB, IFNB1, CPD, PIK3CA, F2, TNF, STAT3, APOBEC3G, LAMTOR5, IL10RB, MX1, CTLA4, MRC1, GGT1, MBL2, PTMA, ASGR1, PSMA7, DDX3X, IFNAR2, TLR3, IL6, SON, RSF1, IFNGR1, IFNG, SRC, MYD88, ASGR2, NFKBIA, AFP, DDB1, HLA-DRB1, CXCL8, RBCK1, SLC17A5, TRIM22, TLR2

Column: DataSheet1.xlsx-Table_S5-Unnamed_5
Caption: Click here for additional data file
Genes (241): COL3A1, IL34, HLA-DRB1, ANGPTL2, APOA1, ZFP36, HLA-B, KRT18, C9, PSMB9, SOCS1, UBE2Q1, EPAS1, GGT1, TNFRSF14, LGALS3, MIF, HLA-A, POU5F1, IRS2, TP73, TNFRSF6B, MICA, TGFB1, FCER1A, PINX1, ABCC4, STING1, POLR3G, JMJD6, VSIG4, HLA-DPA1, TKFC, CTLA4, GZMB, STAT3, VPS53, APOBEC3G, AGT, TIMP1, BTLA, C4A, TIMP2, HMGB1, SOCS3, CD276, IL33, DNMT1, APOBEC3B, FAS, TANK, PON1, MBOAT7, TLR4, RCOR3, NLRP1, IL1B, IL17A, AHSG, SLC16A9, NLRP3, IL10RB, GSTM3, MECP2, NOS2, HLA-DQB2, TCF19, TM6SF2, KIR2DL3, FOXP3, IFNGR1, PCOLCE, FASLG, ASCC3, MX1, IL16, SATB1, CP, PRF1, KLRK1, IFI16, PGD, ACE, PLAU, CD274, C2, APOBEC3A, HIF1A, TNFRSF10B, IFNG, MMP2, OAS3, NLRX1, APOE, KIR3DL1, IFNL3, SOX11, LIN28B, IL6R, IL4, CXCL6, CCR5, ADAMTS13, LMAN1, IL18, TNFAIP3, CRP, MTDH, CD209, IL21R, TNF, ADIPOQ, ERBB4, AIM2, CD69, CHI3L1, IFIT1, PPARG, LTBP1, IL23A, IRF1, VCX, SLC10A1, KIR2DS4, CXCR3, SLC10A2, IL2, MAGT1, GPT, IFNAR1, CCL5, HLA-G, IL12A, ACVR2B, PDGFB, HLA-E, CXCL8, RORA, IL6, RIGI, KRT8, RIPK3, PLAUR, SPP1, NLRC4, CXCL10, JUN, STAT4, TLR5, AXL, PDCD1, VARS2, IFIH1, VDR, IL38, IFNB1, BMP7, GRIK1, TLR3, CNR1, PNPLA3, MMP9, CD14, TNFSF10, TIPE2, TEP1, IL32, ABCB1, CD163, NFKBIA, AFP, KLRG1, CFH, CD40, KIR2DL2, TLR7, EBI3, UBE4B, IL22, KIR2DL1, CEMIP2, APOBEC3H, HFE, GSTP1, IL1R1, ABCC6, HLA-C, TNFSF12, UBE2L3, BATF, HLA-DPB1, CCL2, IL10, FSTL1, IL21, TLR9, IL12B, IL26, CIITA, PDIA3, ANGPT2, TNFSF9, NFKB1, CNR2, EHMT2, KIF1B, CFB, GC, BGN, RETN, PTX3, TLR2, IL27, ACY1, BCL2, USP18, CLEC18A, CAT, IFNL4, F2, IL31, CXCL9, CCN2, RORC, ESR1, IFNAR2, HLA-DQA1, TP53, PDCD1LG2, LGALS3BP, TAPBP, HLA-DQB1, ADIPOR2, HAVCR2, MAPK14, IFNA2, PTGER2, CYP2C19, ORM1, WNT5A, TNFRSF1B
